Paper: PMC12369415
Gene lists read by software from the paper's tables and supplementary files (Rummagene). Names were converted to human gene symbols, whatever the organism studied; row order is not kept.

Column: Data_Sheet_1.docx-2-Gene_mouse
Genes (14): ABCA1 ABCG1 ABCG5 ABCG8 HMGCR LDLR MYLIP NPC1L1 NR0B2 NR1H4 PCSK9 SCARB1 SLC10A2 SREBF2
